Paper: PMC3566191
Source: Rummagene, which extracts columns of genes from supplementary tables. Genes are given as human symbols even where the study used another organism, and not in the table's order.

Column: pone.0055324.pdf-0-CD19
Genes (8): GFAP CDKN2A CXCL12 MET PLAGL2 NDP TP53 TNC

Column: pone.0055324.s001.doc-0-Gene
Caption: from the UniSTS database of NCBI. The primers and their sources are provided in **Table S1**  Primer sequences employed for PCR detection of human genes. (DOC)  Click here for additional data file
Genes (19): CD19 CD74 TFRC PLAGL2 CD86 CD80 FCER2 TNFRSF8 TP53 CD5 CDKN2A CD44 MIF TNC BCL6 GFAP CD22 VIM CXCL12
